Gene lists read by software from the paper's tables and supplementary files (Rummagene). Names were converted to human gene symbols, whatever the organism studied; row order is not kept.

Genes (25): CALB1, CALB2, CCK, FOXG1, GAD1, GAD2, GAPDH, HTR3A, KLF4, LHX6, MAP2, MAPT, NANOG, NES, NKX2-1, NPY, NR2F2, PAX6, POU5F1, RELN, SCN1A, SCN3B, SOX2, SP8, VIP
Column: elife-13073-supp3.xlsx-All_primers-Supplementary_file_3_PCR_primer_sequences
Caption: reprogramming factors and the establishment of corresponding endogenous factors, using PCR primers described in **Supplementary file 3**  qRT-PCR and single-cell RT-PCR primers.DOI: http://dx.doi.org/10.7554/eLife.13073.037

Genes (14): CCK, FOXG1, GAD2, GAPDH, KLF4, LHX6, MAP2, NANOG, NPY, PAX6, POU5F1, SOX2, SP8, VIP
Column: elife-13073-supp3.xlsx-All_primers-Unnamed_1

Paper: PMC4961470
